Paper: PMC11009082
Gene lists read by software from the paper's tables and supplementary files (Rummagene). Names were converted to human gene symbols, whatever the organism studied; row order is not kept.

Column: v319.xml-Table_1-Gene
Genes (6): CREB5, STXBP6, FGF10, SLC39A8, SASH1, BMP4
